Paper: PMC12706451
Gene lists read by software from the paper's tables and supplementary files (Rummagene). Names were converted to human gene symbols, whatever the organism studied; row order is not kept.

Column: aging_v8i1e74307.nxml-Table_1-Participant
Genes (5): CD36, GP2, GP5, GP6, GTPBP1
